Paper: PMC8501107
Gene lists read by software from the paper's tables and supplementary files (Rummagene). Names were converted to human gene symbols, whatever the organism studied; row order is not kept.

Column: 41467_2021_26172_MOESM9_ESM.xlsx-Hendriks_DataS6-Gene_name
Caption: important and contrasting roles of HPF1 and ARH3 in serine ADPr homeostasis were previously elucidated18,19,21,25,2**6**  Supplementary Data 6
Genes (798): C19orf53 ALDH18A1 ZBTB7A MED8 SRRM1 LIG1 MLLT6 ZNF260 H2BC13 XPO1 CARHSP1 FBL TICRR SENP6 ARHGAP11A RPL6 RBM15B RASGRF2 H1-4 FEN1 NOP14 KIN DIDO1 ATAD2 RPL19 USP1 CHTOP NSMCE1 RBMX H1-10 PHC2 SUPT6H SCAF11 ZNF625 TEAD1 ZNF280D CECR2 DIS3 SMTN TCF7L2 CENPA CWC22 RPL29 DCAF13 PPME1 ZNF22 BRD3 RPS6 MEPCE SRFBP1 AFF4 SLC25A5 CENPV SON RPL31 INCENP RRP1 WIZ BRD4 RAD17 PRKDC RRS1 PRRC2A ZNF480 MARCKSL1 YLPM1 CHERP DDX54 WDR46 RBM15 BCLAF1 EPB41L4B LMNB2 HDGF MFAP1 DDX46 NOC4L RRP8 DHX40 EIF4A3 DHX15 THRAP3 RPL37A IWS1 NELFE CDCA5 IK POLA1 ZNF800 PAWR RBM19 UBXN6 RPL32 PBRM1 ZNF770 WAC ZRANB2 HMGB1 EZHIP PPIF CTDSPL2 CALD1 TTF1 RPL17 ELOA CDKN2AIP H1-6 KRT8 MPHOSPH10 ZNF84 H2AC21 SCAF1 RBM8A NSD3 POLDIP3 TCOF1 ARHGEF4 HMGB2 HOXC13 AGAP3 ISG20L2 MKX RPS10 MAD1L1 SRSF4 GTF2F1 SIRAL1 ZFP37 ZNF766 TIGD2 POLB TOP2A APTX WDR36 GTF3C1 CXXC5 HNRNPU CDCA8 LBR PRP4K CIRSR WDR43 FOXO3 CHD7 ZBTB8A PRDX1 MSH3 ITGA9 EIF4E2 CCAR1 PHC3 BEND7 H3C1 APLF ZBTB10 GTF2E2 CCDC9B ANKRD12 PDS5A GNL2 MBD2 UTP3 MEN1 TRMT10C MGA H2BC26 GTPBP4 NKRF ATP5F1A TIMELESS BAZ1B SERF2 MEAF6 RALY GOLPH3 RSL1D1 CCDC167 PRPF3 SSB COX4I1 CDC5L PNN ZNF276 CBX3 PCLO PPIL4 DDX50 AURKA KNOP1 DDB2 SMARCA5 NDC80 KIFC1 CFL1 TRIM33 C19orf47 MATR3 EZH1 KLF12 YIF1A USF1 RFC1 UBTF H2AX RPL28 DHX57 AHNAK ZBED5 RPL24 CWC25 SP1 HMGXB4 CHD8 API5 HNRNPL ORC2 NHSL3 ZNF768 GPATCH1 NUCKS1 THYN1 BMS1 HMG20A USP39 FAM169A SPEN ZNF644 HP1BP3 LIG3 ZFP64 SALL1 RPL27A HCFC1 ERCC6 TAF15 POLR1G MRTO4 BNC2 DNAJC1 H2BC15 SEPTIN9 CHD1L SLF2 CBX6 SNRPD3 BRCA1 H2BC5 PTBP1 RPS13 TPX2 H2BC14 HNRNPDL RNPS1 MIS18BP1 XRCC1 ZNF439 SMARCA4 UHRF1 SUZ12 PPM1D EMSY UTP23 LCOR NTHL1 CGAS GTF2I SP2 DNTTIP2 UFD1 ZNF512B PARP16 POP4 RPL14 SENP5 SUB1 ORC1 MRE11 HNRNPA2B1 KIF23 CHD1 CDK11B EIF4H MRPL2 SET C1orf116 RCOR1 ELAC2 PHIP SLC4A1AP IKZF5 DCLRE1A PHF14 ZNF146 CBX5 RAMAC MAP4 RPF2 QSER1 ZNF219 ZFHX3 ZNF148 NSD1 MPHOSPH8 UBE2V1 REXO4 KAT7 RALB RRP12 DDX21 RTF1 GZF1 GCFC2 ZNF174 DNTTIP1 UTP11 BPTF JADE3 ZNF169 RAN MACROH2A1 H2AZ1 HIRIP3 FOXM1 WRNIP1 RBM26 PES1 ATP5F1B MPG PPP1R10 RRP7A GBF1 H4C1 HDGFL3 PUM3 XRN2 ELF1 MORC2 NAT10 CREB1 BCORL1 GATAD1 PWWP2A WBP11 ACTB CHD2 EMD NFRKB IFI16 CHD9 BAZ2A HDGFL2 ZNF391 ARL3 VRK1 ZNF281 ZNF740 RRP15 DDX56 MARF1 HDIP1 HMGA1 CENPI TP53BP1 CHAF1A DTX2 EDF1 KIF18B TCF20 KRR1 WDR89 NFATC2IP H2BC17 ZNF282 RBMXL1 SNIP1 NOP9 MYBBP1A TINF2 ZFTA EGR1 SETD2 SURF6 SDAD1 ZNF787 HNRNPC SZRD1 MITD1 RPL23A PARP1 BAZ1A SNRPD2 DRAP1 FN3KRP DNMT3B NOL10 USP36 PHAX RPS3A SRRM2 SMARCC1 CUL4B CT45A10 XPC SENP7 LRRC71 RTF2 NOC3L PDS5B CDK12 SAFB HSPD1 AKAP8L L3MBTL3 ZNF613 SCX FRG1 CDCA2 NOL8 SMNDC1 PARP2 CHD3 CDC20 RPL10A GAGE1 TOP2B H1-1 ZNF292 NELFA DLGAP5 C5orf24 SPIN1 PABPC1 GPATCH11 TOPBP1 ANLN PPM1G H1-0 NUP153 RBM33 LUC7L3 PCMT1 HNRNPUL2 SAMD1 RFXAP NOP58 PHB2 APEX1 SNRNP70 UBN1 PHF10 EXOSC9 SENP3 WAPL HNRNPAB DENND10 RPL37 CBX4 AHCTF1 KMT5A ZFP62 EWSR1 DDX23 DNAH6 ZNF687 ZNF280C ANXA2 DDX31 RPS27A BABAM1 SYMPK PTMS RACGAP1 ANKRD54 CGGBP1 ZNF594 GPATCH4 CTNNBL1 HIC2 C2orf42 ALKBH5 CTCF RLF YY1 ACIN1 FYTTD1 HNRNPUL1 FAM133B BARD1 WDR25 SART1 ZNF649 CMTM1 C1orf174 MSH6 LEF1 ZNF286A CIRBP HLTF SARNP GLYR1 SNW1 H2AC6 DNMT1 SCRIB KMT2B RSF1 PRPF40A HMGN2 TOP1 JPT1 EIF3C FUS HMGB3 CBX1 SNRPA BUD13 ZBTB48 EXO1 BUD23 ZNF614 SCAF8 ZC3H3 XRCC6 RBM17 RPL4 EHMT2 SPTY2D1 KHDRBS1 ZNF638 ZNF771 PCLAF GOT2 SERBP1 MKI67 RYBP RPS9 RBM10 TBC1D13 TOP3A ZNF318 PABPN1 PHF2 FAU RPS19BP1 ARK2N RFC4 CFDP1 TRMT6 MCM10 UBN2 JMJD1C RNASEH2B PSMD3 DUSP11 CHAMP1 PPHLN1 ZNF24 ZNF71 ALYREF MORF4L2 ESCO1 VIRMA PRC1 FSAF1 EXOSC10 ZMYM4 HNRNPM NIPBL DHX16 MUTYH PPIG USP3 RECQL CETN2 FBXO5 CWC15 SRSF10 EHMT1 BRPF1 NSMCE3 SMARCC2 ZMYND8 CDYL2 YTHDC1 TCF12 RBM25 NSRP1 DEK HNRNPA1 SUN2 DDX42 ATM RIF1 THOC5 ZNF302 ZNF516 DDX3X ZNF35 SMC6 PPAN SSRP1 TRPS1 TDP1 TASOR DIMT1 DHX37 MAP7D1 NUCLEOLIN MLH1 EME1 RPL18A BZW1 VIM CKAP2L CDYL DHX38 HNRNPA3 JPT2 ZNF358 CCDC82 DDX10 DHRS2 RRP9 HMGA2 OGFR PDAP1 DDX27 SRSF6 MIDEAS THOC2 RBM6 NUMA1 CCDC86 NOLC1 KIF2C JRK DNAJC9 TENT4B RBM3 ANKRD35 LMNA ORC4 NUDC TMSB4X MECP2 NSFL1C ADNP ZC3H18 ZNF608 NOL12 MCM8 KDM2A CT45A3 SRP68 SRBD1 HMCES KMT5B HNRNPLL PHF3 HMGN4 DDX43 NIFK HMGN5 KIF22 TERF1 PRR3 CMTR1 SRSF2 ZFP91 CRIP2 KMT2A RUNX2 RPL8 NCAPG NOP2 KIF20B NSD2 PPP1CA DTL ZNF384 HMGN1 AATF CHMP2B WDHD1 SLTM RPL5 BRIX1 RIOX2 NOP53 KIF4A NXF1 SUN1 LSG1 PCNP MBD4 GATAD2A MYNN PAK1IP1 JRKL HNRNPA0 H1-2 ACTR8 MDC1 MINAR2 SMARCA1 UTP14A FOXK1 CWC27 MCM3 SRSF5 RBM34 USF2 ZNF326 ZNF697 RPL13 BBX CAAP1 NOP16 RREB1 CIAPIN1 ZEB1 ARMC10 PRDM2 RNF168 NFIA PYROXD1 PIMREG ZCCHC7 SPAST ENSA ZNF510 CMAS CBX2 MBD1 TMA16 ZBTB17 NOP56 NUP43 NPM1 ALKBH3 H3-3A FANCI POLR1D RHBDF2 ELF2 REPIN1 MAZ NONO PNKP UQCRC1 SINHCAF CENPC H2BC11 DDX5 SSBP1 LRIF1 ZC3H11A RBMX2 DDX52 TSR1 DYNC1I2 GNL3L NUSAP1 HMGN3 POLD3 MAGI1 RPL3 NFIC SCMH1 EIF3A SPATS2L RBM39 SUPT16H ESCO2 DDX17 NCBP3 TMPO FAM76B PAF1 TSNAX RRP1B TRIM28 RPA1 POP1 FNBP4 LLPH MED1 PDIA3 TAF3 ARID4B ZNF615 TRIP12 RPP30 GIPC1 ZNF512 RPS25 ATAD5 RPS5

Column: 41467_2021_26172_MOESM8_ESM.xlsx-Hendriks_DataS5-Gene_name
Caption: using boronate was comparable to “AB2”, and slightly less efficient compared to “AB1”, with Af1**5**  Supplementary Data 5
Genes (62): MACROH2A1 SUPT16H H2BC9 SRSF10 BUD23 H3-4 H2BC11 TRIP12 RPL15 NUMA1 H2AC6 DRAP1 H1-4 HNRNPAB H2BC5 RFC1 NEUROD4 GPC1 H3C1 H2BC13 NOLC1 C5orf24 RPL23A SMARCC1 NUCKS1 HMGB2 RPS25 H2AC4 DDX50 H1-2 H4C1 SRSF4 PPIA H2AJ H2AX UHRF1 DIMT1 OGFR H2BC18 H3-3A HDGFL3 DEK TMA7 SSRP1 CCDC86 DDX21 DDX27 HELLS EIF4H PPHLN1 SSB H1-0 YY1 GTPBP4 TMA16 CGAS GMDS EXOSC10 PARP1 INO80B MPG RSL1D1

Column: 41467_2021_26172_MOESM7_ESM.xlsx-Hendriks_DataS4-Gene_names
Caption: on aspartate and glutamate residues, overall accounting for 8% of all identified spectra and **4**  Supplementary Data 4
Genes (982): HSPA2 RPS19 HOXC13 NAE1 CHMP6 MRPL22 HNRNPR ETF1 RAN MACROH2A1 SQOR HOXC10 KRT2 YWHAZ YLPM1 AKR1A1 UBE2I OGDH CNTRL SMC6 EHF ATP5MG CBL TARS1 DYNC1H1 NUP205 DLGAP5 PHF3 NUDT1 DRC1 PDLIM7 PTGS2 ZNF579 PITX1 POLR1A SUB1 CXXC5 CAT ATP5F1B KRT18 ERP44 PPIA WDR1 FEN1 RPL24 IDH1 ATP5MJ RPS24 CRIP1 CHEK1 DCHS2 DLAT COBLL1 BLZF1 MAP4 DIMT1 ZNF691 ILF3 KRT9 SERBP1 ITIH2 EME1 RPL37A DDX54 TCP1 NAXE MKI67 PDIA6 RPLP2 ALDH2 AFP LCN2 NDRG1 HEXB AP2M1 CHLSN WIZ DDX3X PEPD NIBAN2 IQGAP1 PRDX1 ZC3H3 SRRT PDCD6IP TBCCD1 GAPDH CCDC106 PC ALDOA PRKDC PIK3CD LRCH1 ZNF668 SDHA TPD52L1 SYNCRIP NPM1 RPL30 CNDP2 DHX57 PHLDA1 CLINT1 CCDC40 STARD10 THYN1 SF1 STYK1 HNRNPH1 EPPK1 HAGH OLA1 RAI1 RNF17 YTHDC1 RPL6 NMD3 WDR46 RPS6 HNRNPU CDC42EP1 IVD USP48 MYL6 SRP9 LARP1 KRT80 TXN ZFP62 TRIP12 IMPDH2 REV3L DHX15 PBXIP1 DCUN1D5 DDX23 NONO FSCN1 RPL3L TIGAR CCDC137 GSTK1 PHGDH ITIH4 CHD3 HMGB3 CDC73 RBM7 TMEM263 SMARCC2 SCML4 GBE1 EBNA1BP2 RPL11 UGP2 TOP1 NOP10 APIP SLTM CCT3 MBD4 SLC25A11 RNASE11 HSP90AA1 PNRC2 RBM34 NPTX1 POLB ACAA2 EIF3D VAT1 HNRNPUL1 MRPL16 MAFB CHTOP REEP5 ATN1 KIF22 CSTB FOXA2 SRSF4 HOXA5 METAP1 ZNF43 KHDRBS1 PSME2 SMC2 POP1 HADHB PSMD12 APRT DOCK10 TBL3 LDHB S100A16 SEPHS1 YWHAB SEC31A FAM76B DEK HBA1 GSTP1 PCID2 PRRC2C VPS11 BAZ1B RPS23 SLC39A6 FYTTD1 STXBP3 ZNF521 PRDX4 HDLBP SRSF5 PSMC2 ATP5F1A SPINT1 KRT8 ACAT1 RMDN1 TRPV5 CAND1 FN1 ETFA RPS5 OTX1 NUDT21 PRPF40A BRIX1 IDI1 DDX1 RPL32 HINT1 MSH6 DDX24 PCDHB10 RPS14 ACTBL2 GATA4 PSMC6 ILF2 HSPB1 CDSN CHD1L NCAPD2 PSMA3 NIPBL SEPTIN11 FKBP3 KRT7 SH3BGRL3 TNFSF11 SON COPS2 GPD1L HSD17B14 AGPS SAFB MTHFSD CBX6 ACTN4 HSPA9 RRP15 MUC5AC ZNF143 COL5A1 UTP11 GOLGA7 CCT6A RPS4X FBL CETN2 RPL10 ACO2 SSRP1 TFRC ASPH RPL13 TXNDC5 AIMP1 SNU13 RPL7A ITIH3 SUPT16H DPP9 STARD3 SLC35H1 CCT5 ACADVL PRDX5 SRSF1 ZNF384 BROX SPTAN1 ALYREF SOD2 RPL8 SENP1 ZNF587 FLNA SERPINB5 HAUS4 EZR TEAD3 SOX15 KSR2 RAB21 ZNF174 KRT14 MACROH2A2 SLC30A5 BGN VDAC2 MNX1 KIAA0753 CBX8 CCDC175 SMC1A ARHGDIA GFPT2 TFAP2A SLC25A24 BLMH UBE2K RPL21 ARCN1 ANXA6 KTN1 RPL12 HSPA8 LETM1 NOP58 NQO1 HLTF SLC1A5 OGFR RANBP1 FOXJ3 CTTN SMC4 SLC39A7 ERH EIF5 RPS16 TCF7L2 RUNX1 GTF2I FOXP1 LCP1 HNRNPL TCOF1 PHF6 CBX1 FAM162A ATP5PB HNRNPAB CCT4 S100A2 RPL3 RTN3 FECH ABCA13 SOWAHC MNS1 BCLAF1 KIFC1 PFKP G6PD COL6A3 RPL18 HMGB2 DCD ZNF646 SLC3A2 ZNF658 RAB3GAP1 APTX GSN CHD2 HNRNPDL SCIN SCD SMG1 CPEB4 RPL15 HSPA5 RFC1 PIR ZNF223 TPI1 SERPINH1 IMMT PYCR2 ANXA5 PHYH CPVL FLRT3 PCF11 PON2 EEA1 RPLP0 AXIN1 MCCC1 SF3B4 DIAPH2 GSS NFIC SND1 CSRP1 HBB MSN CAV1 TXLNB NAP1L1 BOLA2 EDF1 HNRNPD PLEC DBR1 SLC25A5 RPA1 S100A8 SCFD1 ELF2 POLDIP3 RRS1 SLC25A3 EWSR1 GPI RPL27A UQCRC1 SARNP XRCC1 S100A1 DISP3 NSMCE2 TUFM IFI27L2 RNPEP A2M PPIF SRSF3 RPL31 ACOT13 MT-CO3 NAGK MGST1 ZNF841 MYG1 PWP1 HNRNPK DDX21 DKC1 UQCC1 RPL5 FAM120C SFPQ ESD GSR SF3A2 ANXA2 CAVIN1 RAD50 FARSB S100A11 MRPL12 GAR1 RAD21 RPS3 U2SURP CANX FH CCDC47 SNAP23 STK3 ELL VARS1 PLOD1 ACLY C3 DHRS2 CLIC1 ZC3H14 DLST FHAD1 TPD52 PSMA4 CCT8 SNRPD1 PGK1 ZNF362 MRPS7 FARP2 SUPT5H ZNF512B FKBP15 PGD ATL3 H1-10 MYH9 CPPED1 GEMIN4 ASAH1 CIRBP MAZ AXIN2 H4C1 PLXNB1 SPATS2L TMPRSS11B SUSD2 LRRC59 LMO7 TRIM28 ATOX1 BPNT1 MTO1 HNRNPA0 SF3B1 FLG HUS1 IFI16 ATP5PO THBS1 PGM3 CCDC86 HMGB1 EIF5A TMF1 TF EIF2AK4 SYT10 EEF2 N4BP2 SLC25A6 MYO1C DLD CWC22 RUVBL1 LXN DCPH1 EEF1G HNRNPA2B1 BLVRA RACK1 NHERF1 ATP11A P4HB AHDC1 RRAS2 PRDX6 RPRD1B PARP1 ASS1 CHERP PPARGC1A RBM15B CALR TDP1 UQCC2 AK1 TK1 SERPINC1 KHSRP CAPRIN1 ENO1 AHNAK RBM27 PFN1 ATP1B1 AMOT NAMPT RPS11 SC5D GGH ISG20L2 PAFAH1B1 LONP1 CNP CBX4 PPP4C SMC3 YWHAG DDX56 RETREG3 IDH2 PRMT1 THOC7 ZBTB7B TKT KYNU H1-3 APEX1 CS CAP1 RBM28 SLC39A10 JMJD1C FKBP4 MSANTD3 MDH2 AARS1 UTP23 CCDC39 DRG1 CARD14 RPS7 CLTC VIM FASN S100A10 RPL35A ARL6IP4 PFDN2 FIP1L1 PPA2 ERP29 PDS5B ZFC3H1 ACTN1 PTGES3 NOP16 CLIC4 MPI ATP5IF1 CECR2 ALB PYCR1 CHMP1A ACTG1 TRPC3 CASC3 GNPNAT1 MIF ZNF638 CCT2 CERKL RPN2 UBA1 ANXA7 DST MAP4K5 AKR1B1 MRPL39 LSM2 USP34 ETHE1 SLMAP TUBB CHD4 GLUD1 CEP162 FOXA1 DSP LGALS3 TOP2A SLC30A7 CRKL SAMD9L AP1M1 VDAC3 KNOP1 PSMD8 OARD1 RPL28 JUP FUS NANS ANKEF1 RPS3A AHCTF1 H1-2 BAZ2B LCTL RPS29 SUCLG2 MIDEAS ZNF148 ZNF48 ZBTB10 PNKP CACNA2D1 RORC DSTN PSMA1 NACC1 RBMXL1 ANXA4 YY1 H1-0 GNL2 PEBP1 GOLGB1 FLNB YAP1 H1-5 VGLL1 AK2 ZNF865 TEAD1 MECP2 MBD1 PARP2 HK2 HNRNPF BCLAF3 UHRF1 NDUFB3 GRHL1 NKD2 NUSAP1 HK1 NSA2 TSC22D1 REPIN1 RPS2 PRRC2A LDHA ZNF207 TRMT13 STON2 VEZF1 STK4 ECHS1 KIF5B COG1 CTCF C1QBP RPS25 ACOX1 FAM161A FBP2 CREB5 C9 RPLP1 LTA4H TXLNG METTL13 PAF1 ZNF92 EIF2S3 DDX5 NUMA1 PACSIN2 TRPS1 PSMA7 RTCA LACTB2 GLRX3 RPL14 FAM3C TCHH DLX1 EIF5B GATA2 AIFM1 REXO2 RPS13 TFAP2C ALKBH5 COLEC10 TOP2B CEBPB DDX31 IPO7 KRT1 ARHGAP26 AZI2 DIDO1 APOB ZNF800 ZFX KRT82 ZNF107 S100A9 HNRNPC PPP1R10 THOP1 XRCC6 LRRC9 PSMD1 TAGLN2 RPL10A MYH14 MUC1 ZNF281 ITGB6 GOT2 ARHGAP12 ALDH4A1 POU2F1 CHD7 SLC44A2 PDIA3 RRBP1 UBTF DDIAS TTC38 DMXL2 PSME1 CALML5 CYB5R1 SNRPA PDIA4 DYRK1A CAPN2 HADHA RBMX TECR GPS2 API5 MEPCE EBP FADS1 HNRNPA3 PFDN5 HMG20A RPN1 APOH HSP90B1 TIMELESS POLR3C COL6A2 KIF20A SRBD1 EIF4G1 MORC1 TUBB3 YWHAQ CSE1L PABPN1 PDHB RPL38 HMGA2 SMC5 TAF15 SPTY2D1 RPS18 ZNF121 HMGCL VDAC1 GATA3 TTLL12 HPRT1 HSD17B10 PPHLN1 EFHC1 CTSB TAF2 MYDGF LIG3 AHSG CBX2 KRT17 COX6A1 RBM33 HSPE1 COL6A1 RPS8 TSFM CTNND1 HSPD1 DAG1 TCF20 RSBN1 CPT2 MYH10 IRF2 AGR2 FTH1 MDH1 HNRNPA1 TRAK1 DECR1 RPSA RPL18A CCNT2 NCAPH XRCC5 ZNF512 PPP6C ACAA1 CFAP99 ADAMTSL1 EHMT1 PSPC1 ZNF138 CACNA1B RSL1D1 PCYOX1 PDLIM1 DHX38 ZNF106 DGCR8 PKM PLA2G4E WDR33 PRDM15 SERPINF2 DNAH17 ATAD2 C19orf53 ELOVL1 THRAP3 FADS3 SFRP1 GPR39 CARMIL1 ZNF740 ERICH4 LVRN ZIC2 SIN3A FOXP2 MTHFD1 ENO3 TALDO1 DHX9 NIT2 HP1BP3 ZNF24 IARS2 RPL4 PA2G4 PIMREG NDUFA2 RBP4 CFL1 LMNA PCNA SKP1 EEF1B2 RPL23A PPA1 RCC2 PLAA QRICH2 RECQL HSPA4 CPS1 NSD2 MDC1 NACA NFIB CALU MPHOSPH8 HIBADH MTFR2 SRRM1 SCP2 HIGD1A CCDC59 KRT10 GTPBP4 NUCLEOLIN DNAH11 GLB1 FGFRL1 CAMK2G CYCS HMGCS2 PPIB RPL35 TPP2 MPG CTSD STIP1 DDX50 CCT7 ATP5MK RPS10 ANXA1 AHCY HSP90AB1 VPS35 CCNT1 FTO DNAJA1 GSTM3 DDX17 STAG2 ATP5ME

Column: 41467_2021_26172_MOESM5_ESM.xlsx-Hendriks_DataS2-Gene_name
Caption: In total, we identified and localized **2**  Supplementary Data 2
Genes (1099): ZBTB5 MPG GMDS USP1 PRR15 RPS7 RBMXL1 ZC3H4 FAM76B SRSF1 LDHB PIN4 HMCES RPL13 HNRNPA1 MAGED2 APEX1 WDR89 DNTTIP2 RPL29 H2AC21 PTPRG RPL11 ZNF286A ZNF146 MPLKIP POLA1 ZMYM3 ZNF644 CHD2 WAPL ZNF451 ELF2 CCDC80 ZNF219 CDYL BCORL1 H2BC26 HDGFL3 RPL38 UIMC1 ZNF84 SRP68 YTHDC1 RPS9 ZNF384 MIS18BP1 SDE2 RCC2 PRR12 ZNF362 MYDGF STXBP1 RPS5 PDCD4 ANKRD34A PIMREG SNRPD2 EP300 C19orf47 ZNF169 HNRNPA2B1 CHMP4A VASN NKRF BRD4 PTPN2 UHRF1 DSG2 ZBTB11 COX4I1 FANCM TRMT6 KDM7A EWSR1 GZF1 EMSY SDAD1 GTF2F1 TOPBP1 FKBP2 MORF4L2 BUD23 PIN1 ZRANB2 INO80B RPP38 ZNF740 UTP11 ZNF71 USP3 SRSF6 ASAP2 RNF114 HIRIP3 SLF2 ZBTB38 RPL28 PDIA3 NR4A1 EFNA1 BOD1L1 DDX24 PHF14 MORC3 NGDN GTF3C1 RNF113A STRAP MLLT3 TOE1 CHD7 SRBD1 CEP170 AVPI1 CHMP5 ARID4A ALYREF LRIF1 ZNF2 FEN1 NBN CCDC71L MCAM LENG1 KIN NUMA1 JRK METTL14 HSPE1 ZKSCAN8 LIG1 ZNF337 PPIF CBX8 H1-6 HMGN4 SEPTIN9 USF1 TOP3A TRAFD1 SRFBP1 RBM34 MCM3AP FRG1 TPX2 RACGAP1 PIAS4 CHD3 INO80 TMA16 ZNF280C POLR1D HNRNPL ZNF148 ZNF512 TFRC SETD1A SUGP1 ZNF414 PITX1 ZNF557 ZNF672 RPL13A NSMCE1 C1orf174 ATP5PO H1-4 CCDC34 DDB2 RIF1 H2BC13 BAG1 MUTYH B3GAT3 DNTTIP1 SUN1 ZNF510 TCEAL1 ABCB6 CMTM1 ARHGAP11A H3-3A ZNF609 GAS2L3 PRRC2B INCENP BRD2 LCOR RNF169 IGSF8 ZNF184 TRUB1 MCM10 BNC2 RRP1 SSB JADE3 PRDM10 LIG3 SART3 HNRNPD GTPBP2 ANK2 PPHLN1 HMGN5 RNPS1 GPATCH11 TRA2B PPAN NXF1 CHD8 NUCKS1 HCFC1 PDCD11 XRN2 KHDRBS1 PCLAF RRP15 CEBPG RPL8 KCTD1 REPIN1 MEPCE NHSL3 ZNF202 CCNT1 EMC1 KRT8 ZNHIT6 RPL17 PHF10 LSM14B ZNF697 RBM39 SFPQ HASPIN GAGE1 ZNF462 NOP2 ELL TXNRD3 CRIPT DDX10 HMG20A RPL27A EHMT1 RPL24 BRWD1 AFF1 TMA7 MATR3 RPL23A WDR33 RRP12 NKIRAS2 ZNF417 JPT2 CWC27 API5 ZFP91 TRIM28 KIF18B SNRNP70 ZNF106 BRIX1 MAP7 CLK1 CBX1 RCOR1 HNRNPA0 ZNF48 ZBED6 SCML2 RPL18 VIRMA RPS4X H1-2 BHLHA15 DDX21 SYNCRIP ERCC5 RBM33 CDCA2 CUX1 CWF19L1 THOC2 ZNF646 GPATCH2 UBB WDHD1 LRRC41 ZNF134 RNASEH2B H1-0 RPL15 ZNF8 NABP2 HNRNPK DEK NFATC2IP GCFC2 SERBP1 YY1 RALY RPL21 GPI RPL35 USP39 VPS72 NELFE NUP153 SUGP2 CDC7 GLI4 ZNF707 SCAF1 ZC3H14 IWS1 UBE2T RBBP6 CCAR1 NAT10 CHD4 RPL36A MPHOSPH8 SERPINH1 C18orf21 ASPH H2BC14 DNAJC9 UTP23 ZNF562 C1D MDC1 PBRM1 ACIN1 CUL3 HMGXB4 TFPI RBM18 EME1 PPIL4 CAST DHX36 SSRP1 KDM2A RBM27 CENPT KRT18 CKAP2 EBNA1BP2 ZNF687 SH3PXD2B ZSWIM6 RPA1 C15orf40 SF3B2 ZNF267 ZNF445 B2M BCLAF1 OGFR RBM15 NOP16 MYNN RPS6 RFC4 CLASRP HNRNPA3 DNAJC10 CDC42EP4 CTDSPL2 GPATCH1 NOP14 NFIC ASH1L OXSR1 POLDIP3 FOXC1 MIF RPL5 TASOR PRDM11 ZNF318 CMTR1 HP1BP3 BCLAF3 CAVIN1 PRDM2 XRCC6 ARL6IP4 ZC3H18 ZNF358 ZNF622 ROR2 EGR1 HOXC13 COPS7B ATAD2B TSR1 PTTG1 RPS10 H2BC9 ALKBH3 ORC2 TAF7 S100A11 HMG20B DDX52 FLYWCH2 GTSE1 RSL1D1 NUP43 PAICS ADNP MKRN2 FOXL2 PKN2 CCNA2 CHCHD2 PON2 NSUN2 MARCKS MAN1B1 RFC1 SLF1 ZFTA RPL19 SREK1IP1 MUS81 CKAP2L RPS3A ZBTB12 RNF166 SCAF11 ZNF766 TRIR GPATCH8 COPS7A OTUD7B KIF2A DHX38 ERI2 ZBTB7A ZNF668 FUS MYC ZSCAN32 ZNHIT3 RPS25 SPART UFD1 AGAP3 POLB POP4 FOXC2 SNRPA TCF7L2 RPL10A LMNA ZNF276 PLEC HDGF RAD51AP1 BPTF NCBP3 BAZ1A RAN H2BC15 SIRT6 ZNF432 ARID4B EXOSC9 SUPT16H KIF18A TRIP12 USF2 CDYL2 SELENOF CDK11B DDX18 CDC20 NUP210 ZBTB8A MRGBP CHAMP1 ZFP90 MITD1 BBX FIP1L1 CBX5 THYN1 TMPO TOP1 ENSA EHMT2 PCF11 RBIS SH2D4A MAFG ESF1 SNW1 FYTTD1 ZNF627 CREB1 SRSF2 RPL26 DHX16 PGK1 WRNIP1 CDKN2AIP UBTF ATXN7L2 POLK ZNF584 RPL6 SAFB2 BARD1 HNRNPUL2 HNRNPU THRAP3 CPS1 NPM3 CHERP HNRNPF SPIN1 ALKBH5 ARGLU1 NPM1 THAP4 FAU UTP3 ZNF24 MSH6 XPA MTF2 WDR46 ARB2A SCMH1 IFI16 DDX54 PABPN1 CENPC MRE11 TSNAX NONO TIGD2 ZFP64 ZNF629 GATA3 IK TCERG1 UTP14A CBX2 FBXL6 MORC2 MBD2 RPL4 GTF3C2 GATAD1 CPSF7 ZNF888 RRP36 APTX CHD1 PDS5B FAM133B RBM22 PTMA PGAM1 SPEN PTBP1 PRPF31 NEIL1 PPIA XRCC1 ATAD5 CXXC5 TENT4B DLG3 NFRKB NUDC ELAC2 HMGB3 L3MBTL3 RPS19BP1 ZNF350 RAI1 HMGB2 PHF2 KRI1 CENPF PRP4K PDAP1 CHAF1A DDX3X ITGAV ZNF175 CIC GNL2 PPP1R10 PHC3 RBM10 KLF5 ARHGAP19 NLRP13 ZNF594 AKAP8L ZNF121 ARID5B SLC39A10 RPL37 ZNF182 ATRX ZNF302 KIAA1143 RPS27A ESCO2 NOL12 DDX5 EIF4A3 TAF15 UTP20 NOP56 NSMCE4A ZNF561 TSHZ2 EXOSC10 ZMYM4 CWC22 ZNF618 H4C1 SAMD1 CHD1L POLR3D MRTO4 ARL3 NIPBL TP53BP1 HEG1 USP48 PYROXD1 RBMX2 RBM14 ZNF613 RPS13 POLD3 GOT2 PSIP1 RRS1 MORF4L1 RPL37A RBM26 ZSCAN29 KNOP1 ZNF558 RPL18A RPL10 TCOF1 MICAL3 TXNDC5 MSL2 CENPV ZNF174 KMT5A BAZ2A BCOR ZNF771 RAD17 WIZ TDG WDR74 ZFP62 TTF1 RPL31 CCDC77 ZMYND8 CCDC59 RIOX1 CDCA7L ZNF282 KIRREL1 PTPRS RRP9 H1-10 GAPDH TRPS1 TAF2 RPL32 ZNF589 PCMT1 NUCLEOLIN WBP11 PLXNB1 CHD9 ZC3H11A SP2 PDIA6 RRP1B ZBED5 GTF3C5 PPP1CA FOXK1 DTX3L ATAD3A ZNF260 TAF1 WDR70 COBL GNL3 FTSJ3 JARID2 ORC1 UPF3B AFF4 HMGN3 NFIA DIDO1 CMPK1 H2AC6 DDX56 MAP7D1 ZNF800 DLGAP5 MACROH2A1 MBD4 SMARCAD1 DNMT1 DTX2 KAT6A CETN2 ZNF181 SBDS SIRT1 SSR4 SNIP1 PRPF18 TMTC3 POLR1G ARPIN REXO1 FCF1 ZNF841 PRRC2C CIRSR RPF1 TCF20 CUL4B HELLS ZNF473 PPP1CB HNRNPUL1 KDM1B CHMP2B ENO1 PES1 CBX3 NFIL3 USP36 ESS2 HMGA1 PCNP ZXDC LGALS3BP PNN PARP14 HNRNPC TICRR IGHMBP2 U2SURP BUD13 EIF4H MBD1 MIDEAS UBE2E2 NOLC1 BAHD1 ZNF316 HMGB1 BZW1 ATRAID DRAP1 IKZF5 TAF3 ZNF33A TMEM109 ZNF354B NSD1 RAD18 KIF20B CTNNA1 RPL7A ZNF354A MARF1 EPB41L4B PRR3 KMT2A HLTF ICAM1 ATN1 SPTY2D1 CGAS PPP2R5D YLPM1 NCOA7 P4HB ZNF341 ZNF768 ERCC1 METTL3 ELF1 H3C1 UBN2 RPP30 XPC ZNF394 RSF1 GLYR1 NOP58 SRSF10 NTHL1 UGDH CIRBP KANSL3 SRRM1 ZBTB17 FOXJ3 ZKSCAN2 FAM111B DDX27 DHX9 TFAP2A SZRD1 MGMT SMNDC1 NUSAP1 GTPBP4 COLGALT1 RBMX FAM117B PARP2 PNISR RNF168 DCLRE1A H3-4 NCOR1 FANCI SMC6 SMARCA4 BRD3 CCDC137 NOP9 PDLIM1 BAP1 UBN1 ANKRD12 ZNF397 PNO1 SLC7A5 SERF2 SLC25A32 DHX40 ZNF317 PHC2 ZBTB48 RPS6KA4 RGS10 NOC3L CEBPB DDX42 DPF2 MFAP1 TRIM33 SPAST PTMS SCAF8 YJU2B ELOA C19orf53 BAZ1B PNRC1 DDX31 ZNF324B ISG20L2 ZNF638 GTF2E2 KDM2B TERF1 CTCF NSD3 MKI67 DIS3 THAP10 SINHCAF RPS8 ZNF512B SRSF5 PIGS NOL10 ECT2 DIMT1 STAG2 HOXA5 PFDN2 MED8 FOSL2 ZC3H8 SET NOSIP PUM3 DCAF13 PRDX1 MCM4 VRK1 FOXM1 GPC1 GTF2I SRCAP TEAD1 GTF2F2 QSER1 POLE ZFP37 FSAF1 SARNP ZNF770 CECR2 PLAUR CELF1 KAT7 MCM2 MAFF RBM6 RBM17 SETX POP1 RASGRF2 MPHOSPH10 NSD2 PRPF38B CFDP1 RBAK HNRNPM RLF RECQL RTF2 GALNT2 KIF4A MAP7D3 BLM CHTOP ZNF614 SUB1 HES1 RTF1 ZNF517 MAZ H2BC5 MTUS1 KIFC1 RSBN1L BMS1 PPIG SLTM TOP2A PARP1 RABEP1 ZNF280D RPL14 HNRNPDL SKI SMARCC1 PAK1IP1 ZNF593 TBX3 ANXA2 CHD6 RRP7A C5orf24 INTS3 NSRP1 SMARCA1 GAR1 SENP3 EDF1 MSH3 ARK2N MECP2 CCNT2 PRCC HLA-A ASPM MGA POLR1F RPRD2 RAVER1 RESF1 RELA UNG MYBBP1A DTL RFXAP NIFK DHX37 ZNF124 CWC25 HNRNPAB GATAD2A EXO1 RBM28 LSG1 EIF1AX RBM15B DDX50 H2BC12 FAN1 TOP2B H2AX UBXN6 TASP1 CDK13 RFX5 SAFB HNRNPR C2orf42 VCP ZBTB4 CCDC71 DDX17 RREB1 RBM3 ZCCHC7 ZNF331 ZNF443 CRACD H2AZ1 NOL7 NOP53 PHF3 PHIP PRKDC NELFA WDR13 SETD2 MAP4 KIF2C AGFG1 CDCA8 ZNF133 CCDC86 DDX46 ZNF35 PRRC2A ATAD2 SART1 RPS2 HDGFL2 C19orf33 CDCA5 KIF23 TAGLN2 BAZ2B FAM50A CGGBP1 OXR1 NSMCE3 ZNF292 ZNF281 SURF2 REXO4 WDR55 ZMAT2 IRF2BP2 ZNF787 ZNF674 FOXO3 GPATCH4 SRSF4 TIMELESS HMGN1 CIAPIN1 CDK12 DUSP11 CDC73 ERCC6 CBX6 AHCTF1 CBX4 ZC3H3 SCNM1 KMT2B CT45A3 ANLN TMSB4X RBM19 ACP1 HMGN2 LLPH

Column: 41467_2021_26172_MOESM10_ESM.xlsx-Hendriks_DataS7-Gene_name
Caption: them via MS. Overall, we identified 1596 ADPr sites (Supplementary Data 6), corresponding to **7**  Supplementary Data 7
Genes (795): POLR1G XRN2 TAF3 RPL32 RBM33 SUB1 RPL18A SCAF1 JMJD1C SYMPK SP2 JADE3 ERCC6 H2BC13 CGGBP1 YIF1A DIDO1 SPEN ZNF260 SPAST LRRC71 FUS CKAP2L ZNF71 MRPL2 KDM2A H1-6 RACGAP1 LRIF1 SRSF4 ZNF318 NOP16 HNRNPDL GPATCH1 AURKA PUM3 C1orf116 MFAP1 DCAF13 DDX17 TTF1 DDX10 CXXC5 HP1BP3 MYBBP1A PCLO QSER1 MAP7D1 PYROXD1 CDCA8 TBC1D13 HNRNPM ZNF480 EIF4H ALKBH3 ZNF358 GCFC2 H2BC5 TOP3A RNASEH2B RLF BZW1 MORC2 CTNNBL1 PNKP EZH1 JPT2 DDX3X REPIN1 EME1 RRS1 FOXO3 KIF4A SMTN PBRM1 ZMYM4 CHD3 ZNF613 RSF1 KIF20B ZNF768 ZNF608 SUPT6H ZNF219 HNRNPA2B1 CWC22 ZNF512 HNRNPAB SINHCAF CWC27 GPATCH4 AHNAK MSH6 ZNF280C XRCC1 RAN ORC4 MRTO4 ZNF439 HMGB3 USF2 ATAD2 RFXAP SRP68 CDK12 FYTTD1 FBXO5 TRMT10C SDAD1 ZFHX3 WAPL DRAP1 THOC5 CT45A10 RPA1 NUMA1 PPME1 IKZF5 MPG SERBP1 SCAF8 ZC3H11A DNTTIP2 LSG1 CFDP1 DHX38 SET RRP8 RPS25 TRIM33 SCX POLB PHB2 ZC3H18 ESCO2 NPM1 IWS1 KMT5A GATAD1 PABPC1 KHDRBS1 HNRNPU PRP4K INCENP SNRPD2 RUNX2 PDS5B PRPF3 UBXN6 NKRF ZBED5 ZNF174 C19orf53 BUD23 NOP2 CHD2 C2orf42 HMGN3 HDGFL2 SERF2 YTHDC1 EHMT2 NOL12 CHERP RPL19 PARP2 RPS13 ZFP37 PRRC2A ATAD5 DHX40 HDIP1 ZNF384 RPL6 HSPD1 PHF2 CDYL2 SAFB RPL24 H2AC21 ARID4B SENP5 MSH3 CETN2 RAD17 RBM8A ACTB PHF14 FRG1 NUCKS1 ZNF766 NUCLEOLIN RBMX2 BBX ZNF615 BRD3 PPAN KNOP1 USP36 CENPC MITD1 NOP58 ZNF24 PIMREG JPT1 PHC2 CWC15 ALKBH5 GTPBP4 MAP4 SLC4A1AP LMNA ANKRD12 GIPC1 RRP7A KIFC1 DHX37 RPS5 NUDC ZNF22 GTF2E2 UFD1 H2AZ1 ZNF276 DCLRE1A HMCES RPL27A NOC3L ACTR8 HNRNPA3 ZBTB48 MRE11 KMT2B H1-0 EXO1 ZFP91 RPL29 RPS10 EIF3A THYN1 RRP9 SURF6 BARD1 NDC80 SENP6 RPS27A GLYR1 ORC2 KRT8 RPL17 FAU PPIL4 IFI16 KIF23 HIRIP3 MLH1 TMSB4X EPB41L4B RIF1 ARHGEF4 RPL3 MPHOSPH8 RBMXL1 ZNF35 CCAR1 MEN1 ALYREF ZNF512B APEX1 VIM ZBTB8A HNRNPUL1 GNL2 RRP12 BRPF1 TSR1 PAWR GAGE1 UBN1 SETD2 SNW1 SNRNP70 CHD9 PHIP WDR46 BAZ2A DEK ADNP SMARCA4 USF1 NCBP3 ZFP62 ZBTB10 DDB2 SUN1 CBX6 MED8 ZNF292 FEN1 ARL3 WDR43 SART1 CHTOP ORC1 TDP1 BABAM1 CDC20 FAM76B SZRD1 USP3 ITGA9 CTCF JRK PPP1R10 SPIN1 HDGFL3 RYBP BCORL1 SMNDC1 SRFBP1 RBM10 ANXA2 DHX15 ACIN1 ZNF644 CHAMP1 USP39 OGFR ZNF286A CWC25 PPM1D CDCA5 MECP2 ZEB1 TASOR EXOSC10 HMGXB4 PAF1 RALB DDX31 KMT2A ZCCHC7 POLDIP3 NSD3 H2AX SLF2 PRR3 FOXK1 EIF4E2 HMGB2 FOXM1 PPM1G CMAS LLPH MBD2 TMA16 PRC1 BAZ1B RPL10A CARHSP1 NSD1 NFRKB COX4I1 SMARCA5 ZNF281 RPL31 ZNF146 SPTY2D1 H2AC6 DDX23 PRDX1 RPL8 PNN SMC6 DNAH6 VRK1 MGA ZNF787 MCM3 POLA1 MKI67 TOPBP1 HOXC13 H1-4 HNRNPA1 NOP9 TRIP12 ALDH18A1 PAK1IP1 FNBP4 RBM25 DDX21 ZMYND8 PCLAF ZNF516 RBM19 EGR1 ANKRD54 NXF1 NHSL3 CHD8 UBN2 SSRP1 PHAX WDR36 SALL1 MAZ ENSA EIF3C HMGN1 SNRPD3 C19orf47 NIFK RPL37A WDR25 KLF12 ATP5F1B PWWP2A EMSY L3MBTL3 RPS19BP1 RFC4 ZNF280D DDX54 APLF RCOR1 DNTTIP1 UBE2V1 SSBP1 AATF XPO1 RBM39 RPL5 CHD1 MACROH2A1 NUP153 ATP5F1A NELFA RHBDF2 ZNF326 PPIF SMARCA1 TRPS1 CRIP2 KAT7 SAMD1 DNMT3B DDX5 GOLPH3 RNF168 SP1 TP53BP1 HMG20A EZHIP MYNN RNPS1 CTDSPL2 GATAD2A DHRS2 ZNF282 ZNF510 BRCA1 KRR1 PPIG KIF2C CHAF1A SLC25A5 GZF1 SNIP1 RPF2 VIRMA H2BC11 AHCTF1 MCM8 NCAPG TMPO DDX52 UTP23 FAM133B PARP1 NOLC1 LBR MARF1 RREB1 HMGB1 NFIC BMS1 PPP1CA NELFE PPHLN1 DIS3 ZNF649 HNRNPA0 HNRNPC ZBTB7A MPHOSPH10 RBM15B PES1 ARHGAP11A FAM169A CBX5 ZNF84 RPL37 THOC2 TOP1 HMGA2 WDHD1 TCOF1 POP1 RBM3 PTMS UBTF GTF3C1 DTL BPTF BAZ1A WIZ TCF20 CENPV PARP16 PTBP1 GPATCH11 RPS6 GOT2 ZNF302 GTF2F1 LEF1 DDX46 NSMCE1 TOP2B H1-10 PDAP1 ZNF771 NOP53 CUL4B DNAJC9 CIRSR SARNP DIMT1 SCRIB H2BC14 NUSAP1 HIC2 WRNIP1 SENP7 DYNC1I2 TINF2 API5 BRIX1 CDCA2 PRPF40A RPL13 TCF7L2 ELOA RPP30 NAT10 SUZ12 FBL ZNF770 CDK11B WAC ZNF169 TCF12 DDX27 CDYL NTHL1 MED1 LIG3 HNRNPLL GTF2I RBM17 PDIA3 LUC7L3 MIDEAS APTX RALY CDKN2AIP DDX43 ZBTB17 UTP14A ZNF800 NSMCE3 LCOR CCDC9B CALD1 MLLT6 NOL10 XRCC6 HMGN2 ARMC10 ZFTA HCFC1 TENT4B CBX2 KMT5B CGAS MARCKSL1 FSAF1 RRP1B MEAF6 MCM10 ZFP64 EIF4A3 DDX50 RBM6 NOC4L DHX57 ZNF391 POLR1D HLTF ZNF687 CCDC82 MATR3 SPATS2L XPC TRIM28 DLGAP5 RTF1 RPS3A SRRM2 NONO DDX56 JRKL BNC2 CBX4 TOP2A PRDM2 NSRP1 RRP15 EXOSC9 H1-2 KIF22 MIS18BP1 SON CREB1 RBM15 NSD2 TERF1 H2BC26 HMGN5 CCDC86 DNMT1 GNL3L TRMT6 YY1 NFIA SRSF2 SRSF6 TPX2 NOL8 UTP3 H4C1 HNRNPL THRAP3 CBX1 SMARCC2 CIRBP SUPT16H MORF4L2 C5orf24 NIPBL ZNF148 RPL14 RFC1 RPS9 CMTM1 PCNP EHMT1 NOP56 CHD7 HMGN4 SRRM1 BUD13 ZNF740 H1-1 POP4 EWSR1 ZNF697 UQCRC1 ANKRD35 DUSP11 RBM34 PHC3 DTX2 ARK2N DENND10 IK ZNF594 ZC3H3 NFATC2IP SENP3 NOP14 RPL4 ELAC2 C1orf174 LIG1 TICRR RSL1D1 RAMAC CHMP2B TIMELESS WDR89 SIRAL1 MEPCE AKAP8L SCAF11 CENPA DHX16 CAAP1 AGAP3 REXO4 RBM26 RBMX GBF1 RPL23A SEPTIN9 SRSF5 CECR2 UHRF1 ANLN PSMD3 RIOX2 KIN ZNF625 MBD1 H2BC17 H2BC15 PHF3 PHF10 RTF2 PRKDC ESCO1 HMGA1 RECQL PDS5A SSB ELF2 YLPM1 RPL28 POLD3 FN3KRP MKX ZNF614 ELF1 SNRPA RASGRF2 DNAJC1 MUTYH MINAR2 RRP1 AFF4 EDF1 SLTM CFL1 CHD1L WBP11 FANCI TIGD2 BRD4 SRBD1 USP1 MAGI1 CCDC167 HDGF ATM SCMH1 TAF15 CENPI TSNAX BEND7 TEAD1 CDC5L NUP43 UTP11 MDC1 PCMT1 CBX3 EMD SRSF10 SMARCC1 CIAPIN1 SUN2 HNRNPUL2 PABPN1 MAD1L1 NSFL1C BCLAF1 CT45A3 CMTR1 ZRANB2 KIF18B LMNB2 ZNF638 MBD4 DDX42

Column: 41467_2021_26172_MOESM11_ESM.xlsx-Hendriks_DataS8-Gene_name
Caption: modifications, such as phosphorylation16,50, as well as methylation and acetylation in the context of histones4**8**  Supplementary Data 8
Genes (53): H4C1 BAZ1B ATAD5 RBM39 LMNA TCOF1 BUD23 H1-2 H2BC15 TRIP12 H2AC6 SUPT16H DNAH6 H3-3A HMGA1 HMGXB4 H2BC17 TAF15 EIF4E2 H2BC5 H1-0 ANKRD35 LIG3 RNPS1 LBR TMPO BRPF1 MINAR2 HDGFL3 RFC1 TERF1 MACROH2A1 API5 MSH6 SNRPD3 HNRNPC HP1BP3 PARP1 H1-10 KMT2A XRCC1 H2AX H2BC11 FOXM1 H3C1 ARHGEF4 DENND10 H1-1 C1orf116 SNRNP70 H2AZ1 H1-4 PHF10
